Paper: PMC6503642 (part 1 of 2)
Source: Rummagene, which extracts columns of genes from supplementary tables. Genes are given as human symbols even where the study used another organism, and not in the table's order.

Column: Table_5.XLSX-Table_S5-2-Official_Symbol
Caption: among the pairwise comparisons (IR vs. IC, IS vs. IC, and IR vs. IS) (**Table S5**)  List of differentially expressed lncRNAs and mRNAs detected in piglet ileums using the RNA-seq  Click here for additional data file
Genes (2263): MIGA2 ARHGDIB MSANTD4 FDXR VMAC BHLHE40 ABTB2 POP5 NT5C RBBP5 NIN IRF9 ALDH6A1 PKD1 TLR8 MLX DSTN ABHD14A TRAF4 AIDA PRR15 BATF2 SELENOK GALE METRNL TCF7 LAPTM4A CREBZF PYGM DENND4A DENND10 REL SYNE2 STAU2 CRELD2 LTO1 MRPL18 NIPBL MISO1 SDF2L1 TASL RNASEH2B CYFIP2 GP2 ARL15 GRPR MEF2C COMMD4 PGK1 ARHGAP21 USP25 FAM185A MRTO4 ID1 ANTXR1 RABGEF1 BET1 CROT NTMT1 CENPW CPSF3 GATA3 HNF1B LUC7L BBLN NIT2 KHK MAP10 HNRNPA0 STARD5 LCAT H2BC12 ORMDL1 GMPR2 PHPT1 CPO HINFP MANF CD9 SLC16A1 PRELID2 GIMD1 SMNDC1 KIF23 ZNF32 RBPJ PDE4B CA7 IGF2BP2 P2RY4 JOSD2 ST3GAL2 PRRG1 MFAP3 RPL22 ADGRE1 AP1S1 ATF7IP POLD2 COX16 LGR4 FBLN5 SUB1 ARHGEF6 SGO1 LYZ GDI1 PLD1 SLC9D1 CCR2 GMPR CYB5A ZFP30 STOML1 MRPL28 SLC38A6 FHL2 RHBDD3 SYNE3 COL14A1 MSN KIF1C DIPK1B PCGF5 CLGN CKAP4 RNASE6 SOCS6 PDCD1LG2 PPP1R9B MTX2 RPL36A AJUBA FADS1 POU2F1 FRMD4B ZCCHC7 STBD1 GNA12 TRAF5 UCP2 SMAD2 SEMA6D ENPP2 MAEA DGCR2 LRIF1 FGFBP1 LAMTOR2 SACK1B ZMYM4 CHLSN CDC14A POLG TANK CARD14 RHOA VTA1 NDUFB5 SAMM50 FN3KRP RTRAF DUSP6 TADA2A SLC38A10 P4HA2 FBXO44 ITM2A PHF6 ROMO1 EVA1A TRABD PPP1R14B OGFRL1 ETS1 FAM3A HRH4 GTF2A1 DBF4 NAA10 PPP1R3D IFIT1 PCMT1 TM4SF4 SMARCAD1 NHERF4 RANBP9 ZNHIT2 GNPNAT1 TMEM141 IBA57 ANGPTL4 CXCL8 CLCN2 PRKCZ ELK4 CSF2RB SKIC8 KMO GALK1 BCLAF1 GATAD2B DEDD2 ERCC6 VCAN APC FKBP4 FABP1 AICDA UBE2I RHOD AKAP11 GCNT3 TRIM4 ABCC2 CCNI AK1 VILL DVL1 EGR1 P2RX7 APOC3 SMC6 CAPNS1 NUBP2 RASL12 GPR183 GHITM SH3BP5 SAP18 FAM222B TAP1 XPR1 FAM168A RBM25 TOR3A NTPCR EFR3A COX6A2 DECR2 FBH1 SLC75A1 RRAD TECR CNOT11 PRDX4 PSPH MRPL36 CHD2 UBE2W CCDC112 PDGFA EIF4E3 ADGRG3 ICE2 HEXIM2 HAPLN1 SLC28A2 PNPLA6 SDSL CD86 ACSS1 TARS3 ZPBP ELOA CBL RAVER2 CECR2 ZSCAN30 PANK2 GPR15 RAB8A ACO1 PRMT2 UBXN6 DKK2 GSTO1 LRRC8C RHEX RWDD1 CCDC15 REEP4 GBP6 TMEM9 RBP5 C2CD3 FAP EREG FANCM SWI5 HSDL2 ATP5F1D CENPE PAIP2 SPHKAP STX4 TMEM131 METTL13 MAX VDAC2 TCIRG1 TRAPPC5 MISP CREB1 MAP4K2 SESN3 PDZK1 CYB561 CRYZ GUCD1 INTS9 PAX5 C1QB MYC BRI3BP PFKFB3 RDX TMEM82 DKK3 TOR4A GGH N4BP1 S100PBP TMEM42 MANSC4 KCTD20 EXT2 RSAD2 UBA5 EXOSC10 SCRN2 POPDC2 USH1C MAGEH1 LIPG GPER1 PRDX5 AMN TMEM167A ALCAM SLC7A2 ANGPT4 FCHSD2 DMBT1 MRPS11 KLHDC8B ZNF133 ZHX1 SP2 SLC10A5 UQCC3 MBNL2 TMCC3 BCL2L2 NAGS ZNF316 DDRGK1 HES4 CTSC TSLIG3B FGF19 IP6K1 CENPH PRKCQ SLC25A34 SH3BGR MSRB3 PTAR1 ACTMAP LRAT SMIM26 BUD23 FLYWCH2 PHF12 SOAT2 CACFD1 HSPA4L C6orf62 KGD4 NDUFB3 QSER1 B3GALT5 GSK3B DR1 PTS DUSP19 ETNK2 PLCL1 WDR24 AMACR EPB41 PIK3R1 CYP2J2 MMP11 PTRH2 KLHL5 CAPZB SKA1 FMO3 LIMS2 HIRIP3 FAM174A MED25 B4GALNT2 PLEKHG6 PLK1 SYP NDUFC1 DYNLL2 PGLYRP2 GAMT MOB1A ACHE CXCL10 GPC1 WASF3 CHCHD2 RSF1 SLAIN2 KAT6A ARL14 CSKMT B4GALT5 ZNF622 DDI2 ASXL1 UBTD1 TESPA1 TCF19 PDE6D CA9 SLC35A5 MT-ND4 MSRA SLC6A19 BRMS1 CPEB4 EMILIN1 MIDN GPD1 TANC2 ATF7IP2 CD47 ITGA8 TMEM129 BACH2 ZBBX CRHBP MTBP MOGAT2 RRS1 DZIP3 NEBL CLDN5 KCTD6 CTU1 RPF2 RALGPS2 PPM1J LYPD6 GGT1 PLD3 MTHFR ACY1 GUCA2A CDCA4 RASD1 RASA2 C1orf35 ENO3 PHLDA1 HES6 POLR3K HCFC1 ANKRD9 SRGAP1 SLITRK6 KNSTRN PEX6 GPS2 BCL2L1 SNRPA1 RMI2 LFNG SERTAD1 MBNL3 ENTPD5 RBM48 C8G MIB2 ZNF827 SNAPC2 PFDN5 KLHDC4 GNA13 MASTL HEPH TMED10 RND3 LNPK NUDT14 TMEM107 PTMA ABCC5 PLA2G12B EGR3 CDK5RAP1 CXXC5 EIF2A MPHOSPH8 IFT43 TFF3 GPA33 KLC4 BTBD2 FCSK GLOD4 KPNA1 FBXL4 LGALS2 DCUN1D1 RHBDL2 RIN1 HRH1 HAUS7 CCL22 NANS ENO2 NDUFV1 GBP5 LCP2 CD2BP2 FRK MTMR1 PIK3AP1 MET TAF2 ISOC2 ZNF573 PATL1 CSF3R RFX7 C1orf162 TIMM44 NR2F6 RRP7A TCF4 ZFYVE27 GEN1 CHUK PSAT1 WDR4 IGSF10 NKX2-3 PDK4 KDELR2 BCL2L11 TRPC4 ECM1 CTCF TMEM45B PAX6 HSD17B11 COX6C NOB1 PEX11B SFI1 TRDMT1 SMARCD3 ISCA2 GRB7 ZNF213 PPARA GPR52 LIPA MYO5A TUT4 MARF1 NDUFAF5 WIPF1 UBE2L3 DYNLL1 C12orf57 SOD1 ADAM19 MORF4L2 MCCC1 NDC1 HELZ MDH2 TRIM6 GNG11 GATD1 HIVEP2 NOXA1 ITPKA PFKL MACIR SFT2D2 PTPN18 INPP5D IMPA2 FCF1 PAK1 NDUFS7 KYAT3 SYNM CSRP2 ZDHHC23 AIFM3 H1-3 MLEC CNPY3 ENPP3 SUMF1 DERL3 NCKAP5 SARNP USP8 TLE4 ADPGK AIFM1 WHR1 SASS6 LENG9 PHC3 ARID5B HDAC9 TFF2 VIL1 SULT1B1 NCK2 SCAF4 ZCCHC3 DCLRE1B CTPS1 PLIN3 TOMM7 RORA CD44 PAG1 CFD GPRC5C CLDN4 GRHL3 SFTPD CCNQ CRTAM BPNT2 SLC39A6 NYAP1 SCNM1 H3C6 KLHL23 EPHA1 FAM171B PYGO1 OR51E1 TMEM128 PHF21A SUPT4H1 MECR XAF1 NOPCHAP1 ZNF22 PASK RABEP2 LRRK2 TRAPPC4 P2RY14 NUDT18 RASA1 TBCA CUTA BTG2 TMEM254 HINT2 ZFAND2A SLAMF7 GSTM3 PEMT GALC FUT1 TRA2A SNRPA RHBDF2 ATP11C PGCKA1 SFRP1 FCHO2 SYBU FKBP2 PRUNE2 GSDMC IKZF5 CYP1A1 URAD BTNL9 NADK2 TM4SF1 SLC10A2 RSL24D1 ESCO2 GLTPD2 PCBD1 TRIB1 ANTKMT MIMS2 SELENOS BCO2 NDUFS6 TSPO CGN TMEM98 THOP1 MRI1 ENTPD8 ZNF26 TRIP6 IGFBP4 SFN SIX4 MZB1 RFX5 FLT1 TRMT5 MMP13 CISD3 RNF180 BRAF MSL3 FXYD3 NDUFA5 GSDMD HEXD ATXN2 TMED1 GMIP HYKK HS6ST1 ORC4 NTNG1 ADAM33 EML4 CHN2 CCDC50 E2F8 RHPN2 HOGA1 SQSTM1 LRP3 SPATA6 MGMT SGSM3 CHMP1A SLC67A2 EIF1AY MRPS28 REX1BD CD68 GNAI2 HAND1 SLC35F2 SERPINF2 RASAL2 ELMO3 PNKP SLC16A5 TSPAN6 SLC22A23 MRPS15 RHOQ SSBP2 ALDH2 MCL1 PPT2 SLC25A38 SUOX CD300C AP1G1 FNBP1L HHEX MPDU1 HNRNPA2B1 SMPDL3B DELE1 FCMR ANXA5 PSME3 TRIM21 SYT13 NUDT4 MRPL20 MS4A2 H2AC19 LMNB2 NPAS2 ZMYND8 TAGLN VWA1 ZDHHC15 S1PR1 TRIAP1 CHST15 UBL5 SDK1 SLC25A44 RNF4 MSRB2 PTPA MTFP1 TLNRD1 PLAC8 CLP1 IL13RA1 TMOD3 GORASP2 AAGAB SLC25A25 SLC25A53 NIBAN1 CCNT2 ATP5MJ TKFC GASK1A DIAPH2 MSL2 CYSLTR2 REG3G PSTK MRPL16 VPREB3 NSRP1 VPS9D1 FAF2 SFT2D3 MAPKAPK5 MAVS RNF185 KRIT1 FGD6 ADCK5 UBC TELO2 TAF15 PITHD1 SRPX2 GPKOW IFNG CLDN10 TSR2 OTUD7A AHR C9orf40 TUBGCP6 BID PIGU MCU GNAI3 KLHL14 DIP2B AGGF1 ZC3H13 RAB7A VMP1 NT5C3A RUNX1 CTSO LEMD2 LACTB ACAD8 EMC10 SAC3D1 NKIRAS2 TOP2A PTP4A2 SYNE4 SLC5A9 PPP3CB DDT ST3GAL1 C5AR1 PBX3 THAP1 HEATR5B SNTB1 DECR1 DEPDC1B PARM1 NPAT SLC25A3 ACKR1 HPSE SPPL2B FOXP2 B4GALT6 MYL9 CD2 SNRPB ATAD2 ITGB2 IFNLR1 RNF111 AFF3 AP5Z1 MEX3D TMEM273 HYPK LIN54 C1D PSMG4 MAFF UBE2L6 SLC46A1 CRTC2 TAMALIN CES3 CHCHD10 GZMA ACP6 TMEM61 ARFIP2 ZBTB2 RBM38 MPC2 UQCR10 B3GAT3 ATP5MC1 UTP18 CCL2 COL5A1 DDIAS WNT9A PSMC6 ANKRD10 KYAT1 TRIM13 SLC25A29 RHOT1 PAPOLG SWT1 FAM219B GRK4 ATP5MC3 TACO1 SEC11A NAF1 NAT1 BARD1 C2orf76 NAAA RBBP6 SLC7A8 PKD2 CHST9 MAP4K1 TET2 OBSL1 RPP25L MYH3 SCAPER SLX9 RNF135 EIF2B2 OTULINL RIPK4 RARRES2 MAP2 RPS17 PNMA1 SMARCA1 CD180 NME2 PPRC1 ABTB1 CAVIN3 SMPDL3A SLC36A4 POLR3G PLA1A RSL1D1 CNR2 PIP4K2A OBI1 SH3KBP1 KYNU RBL1 COMMD1 GPT MT-ND2 SLC30A7 FAM162A MTFR1 TSTD1 LRATD2 PPP1R3G KATNAL1 RCC1L IGSF23 ORC3 SAV1 C22orf39 SUMO3 ACTG2 PRELP CCR1 MRPS14 MTMR10 SPOCK3 ADAMTS15 YDJC AHI1 TAF1C CHRNA9 TTC22 HSD17B6 EOGT L2HGDH GTF2H5 ZC3H6 EHF TMEM219 GNG2 KAT2B ACACB ZBP1 CHKA SLC39A1 PMVK ELK3 INHBA PCDH10 ENO1 TSPAN1 CKS2 TOB1 PDCD5 SMIM7 DICER1 CHRD THBS3 PER1 PPCDC PCDHGB5 TXNL1 ZP3 GLIS2 CCR7 DROSHA ECD DES CYRIA CDC5L GGACT THRB TNFRSF11A HSPH1 CIAO1 SLC30A1 CCNB3 TFDP2 CNN2 WDR70 PPP1R16A ACSF2 PKIA ANXA6 TIMM22 BNIP5 C6orf141 NECAB3 PIGM PPP1R3E RESF1 SDCBP2 ANKIB1 ANLN KIF11 RPS19BP1 SNX10 CD63 THOC3 SLC5A6 NCBP3 TAPT1 CLCN3 FAM13C MCRIP2 PI3 FST ARID2 TMEM268 COPS5 UROD RPL23 RENBP TBC1D7 RAPGEF5 EAF2 SDS APCDD1 TMEM109 EDNRA SH3D19 NDUFA8 NPR1 C1orf56 ETFB GCSAM MTCH2 WDR76 H2AC6 INSIG1 MED8 PICK1 PSMC2 FPGS IRAK3 BST1 GADD45G ALDH18A1 CNN1 CDAN1 KIF18A WDR83OS XCR1 CSF2RA BLOC1S4 AMOT KMT2E FEN1 INO80D CCN1 BRD4 ROCK1 SPAST TOMM6 USP43 TALDO1 PPP1R12C SYNGR1 ADAMTS1 PIK3IP1 EIPR1 AGXT2 H2BC5 SP1 ZNF652 DUOXA2 GREB1L DEPDC7 RETNLB NAP1L4 BAX RGL2 RPL35A STUB1 ZNF280B PDLIM3 TRMU COMMD9 CNOT6L CIAPIN1 SLC28A1 IL6ST COX7A1 CCN2 NDUFS5 SF1 MT-ND1 SLAMF6 IFI35 FBXW5 TMEM205 SLC16A3 MAN1B1 PLEKHG5 LGALS1 TP53 NPM3 ENTPD6 MBD1 PLP2 ZNF148 DNAI3 MAFB SCML1 HYI C1orf21 S1PR2 NRTN MAPK4 ZDHHC7 DND1 TBC1D5 MYCT1 SLC6A14 BZW2 ACTA1 EXD3 EML3 AP1S2 TLR6 CHMP4C SULF2 DOHH TFDP1 NAGLU PDE8A PI16 GLCCI1 SOAT1 TGIF1 PAPPA ABRACL CEBPD CCDC25 CEP85L IGFBP6 EIF3D COA6 DMXL1 IFRD2 DLGAP4 TMEM80 SRD5A1 DYNLRB1 SAT2 ZNF71 HSPB8 PTBP3 CHRDL1 RPL29 TSPAN9 EXOSC9 FAM174C ASL FZD5 AKAP5 ZNF740 RC3H1 TXNL4A NOP10 MMP16 APBB1 MTCL2 PHF14 PTGES2 GATAD2A GSTK1 DACT3 POLDIP3 RBM26 CYP2W1 TOE1 TYSND1 METTL25B LBP PHTF2 IL6R PLCB2 SLC25A23 PCK2 TOX3 ARHGEF16 TCERG1 P2RY12 TMA7 SMUG1 SPINK1 HVCN1 NME3 RPRD2 SERP1 CHST4 C3AR1 MKNK2 RP2 PCDHGB4 RNF121 COL8A1 COL6A5 VRK1 MATK CAMKV BLVRA VPS72 IHH UBE2V1 RPL22L1 KCNC3 ZNF106 PECR TMEM86B MPEG1 SPP1 CASP6 NHERF2 ADIPOR2 ZC3H14 ARF5 CX3CR1 ITIH4 TPCN2 ASXL2 GPR22 RNF44 SLC39A13 QDPR NDUFA13 NUP62 ATG4A GCLM KLF13 BROX SLC30A4 SPRED2 MED11 GALNT11 KRTCAP3 DPH5 SEC61G SCAF11 ECSIT AS3MT GLG1 CTDSP2 SRPX UNC45A CCDC85B KIAA0753 MPV17L2 POLR2F TSPAN12 GPAT3 ALS2CL IMPDH2 SERPINB5 STRAP CD247 SYNRG KCNJ2 CYB561A3 KDM1B TM4SF20 COX5A FADS3 PPM1A HDAC1 SGO2 CCDC34 WARS1 ASF1B ABHD17B USF3 POLR2E HACL2 MRPL15 RNF7 CCDC102A RHOU WAC JOSD1 PYY GOLT1A BCS1L RSRP1 AGK OSTF1 PTPRJ ABCB8 TMEM154 FOSL1 ALOX15 IMPA1 COQ6 SMIM11 EXOSC4 CDCA7 SMTN BCAP31 GDPGP1 BORCS6 FOXN3 ISG20 TGFB1 CD84 CCDC71L CASQ1 SLC51B MRPL40 WRNIP1 PCCB CD1D PLEKHA1 CCDC107 DSG1 MIX23 SLC38A9 KCNMB1 ALDH9A1 IDH3B PPP1R3B SLC66A3 CCRL2 GALNT12 MMAB NOP14 FUBP1 C19orf25 SERPINE1 DOLPP1 ATP1A2 SLC51A GPR19 FUT2 USP6NL MPPE1 AFF2 ZNF260 WSCD1 MESP1 ETFA CPEB2 NDRG4 ZNF800 MAGOHB CCDC24 BOLA1 EXOC7 ANXA8 LAPTM5 WDR6 REPS1 SPATA7 MFSD12 PABIR1 SPN CDKN2AIP C8orf33 GPATCH1 DDX11 HMGCL MRPL14 DNASE1L1 TEN1 FCER1G CD1A SCARA5 PRKAB2 MCM2 CHFR CYSLTR1 ZNF70 SCFD1 ERICH1 HOPX GATA2 TLR10 STRN CTDSPL TRAT1 HIF1A DCTPP1 ATP6V1H LSM1 FKBP11 EXOSC6 PDCD6IP LRRC19 HLA-DMA GALNT2 GUF1 SLC35A1 RWDD2A PRADC1 ICOS GIMAP1 MMP12 TTC3 RSPRY1 NR1H4 PTCH1 KCNIP1 DPY30 NTHL1 ANO5 ALDH16A1 PTGIS RPS12 LCOR EBAG9 PHF11 SLC16A6 SENP1 POU2AF1 CRELD1 SNF8 SNRPE PSMB4 MAPDA CCDC51 PARP10 LIX1 SLC4A8 ECHS1 APOA4 SH3GLB1 TIMM10B SKP2 KAT7 NCAM1 MYO7A SMAD4 MALT1 ZNF24 STX2 ATG4D RPA3 TENT5B ABLIM1 ATG2B TBX21 TMED8 MYBL2 SSH3 STOML2 CHMP2A SUMF2 EGFL7 KLHL2 ENGASE WDR89 CAMK2D BICRAL DGAT1 TEX10 NFKBIZ PLGRKT C1orf74 RUSC1 RNF19A TMTC3 SGK1 HOXD4 TNFAIP8 CREB3L3 HPDL JTB FOXP1 ITGAL MAD2L1 MSH4 PPP6R2 IDO1 ZNF274 IL7R SPCS2 PSMD4 CKM CCBE1 GPR65 ACADS HKDC1 KCNQ5 SNRPD3 SLC25A6 STK3 LY9 RNFT1 KLHL3 KANSL1L ALKBH5 CDC42EP4 PSMC3 EP400 PPP2CB GALNT7 COL4A6 IGFALS PKDCC LIPH CLEC7A SERTAD4 PDS5A TMEM100 EGR2 S100A9 LAMP3 NFIB PLEKHF1 MRPS26 ADPRS CCDC82 PRRC2C ROGDI GMPPB ISG15 DHX58 ID4 GPAT4 ZBTB47 ZGPAT F2 NCOA6 ACYP1 CSTF2T TARBP2 MLLT10 C9orf85 SURF4 C21orf91 MX2 SSX2IP CBLB IRF7 PITPNB TRPM7 PHLDA2 MS4A1 CLVS2 OASL MEF2B ABCA1 LPCAT2 AMPD3 MGAT2 CCDC127 CYBB MLLT3 FYB1 ACTN2 SLC35A3 TIMM17B POLR2K CDH16 FBXO3 MED13 BRCA1 PFKFB4 CDK13 ATP6V0C AGFG1 DMPK AARS2 FAM76B LRRN3 YEATS2 NLE1 HYAL2 UBP1 HSPBP1 CLEC2B RASGRP1 THOC2 CCL17 AMT PEX11G EMC6 SPTSSA GLYCTK ACOX3 DNPEP TOMM40L DUSP10 ACADL ARAP2 GNB5 ARRB2 RRP1B DEK SETDB2 THAP2 CISD2 KARS1 EPB41L3 PSIP1 CREB3 OSBPL9 TAF3 PRAP1 DNAJB9 TBCD ABHD12 BCL2L14 DEFB1 TIMCC CD151 FOXN2 P2RX4 RAPH1 UGDH PGRMC1 USP18 TADA3 PPP1R10 CLDN23 ADARB2 INTS11 SLC15A2 GPSM3 LMO4 TAB1 SNTA1 BEX1 ARPC4 SRFBP1 ZNF280C NCLN SDHA SPNS2 REP15 GABARAPL2 TLR9 CLEC14A MTERF2 ARPIN KCTD12 TXNRD2 C15orf40 CLEC3B HNRNPH2 HPS6 ALDH7A1 NR4A3 TTK MORN2 ISCA1 SATB1 NOSTRIN PARP11 RAB11B MPHOSPH9 UBE2C B3GALT4 INO80E CHCHD1 MANEA ATP6AP2 TENT2 FAM181B EIF1 SPA17 HOOK2 PEX16 RPL34 CBR4 TRAPPC2L NIPSNAP3A SGIP1 VAMP8 GFOD2 RNASEH2C TMEM14A CD101 SLC10A7 ARHGAP25 CIZ1 TSPAN17 CALCOCO1 BRD10 PSMB6 PEG3 NSMCE3 NPL SELPLG NDUFAB1 CMKLR1 SEC24B ADH5 ST8SIA4 IKBKG FOS PARP8 SLC35F5 CUX1 SOX9 NME1 ANXA4 ODF2L TAB3 RPS23 TMEM134 SLC15A1 ITM2C SAMD3 NXF1 MFSD6L TSPAN2 PSD SDHAF1 MRPL54 SP4 CD5L RPL26L1 MED1 DLG5 BAP1 CCDC88A RAPGEF4 SLC2A2 BCOR FIS1 BLOC1S2 PACS1 B3GALT6 ACAD9 PRSS23 CELF1 ADPRH CDC42BPB RHPN1 RBP2 ALG12 TAF11 TBC1D8 NOAZFP B3GALT2 RAD23A ANXA13 PFAS C6orf47 LYSET ANP32B IL4R RABEPK EFNA1 CPT1B PCBD2 TNFRSF12A TSPAN33 CD40 TIRAP CNTN1 PPARGC1A BAK1 CCT7 PEBP1 NDUFB4 ACSL3 XRN2 CSGALNACT2 PPIG MRPL44 SLC1A1 THAP11 NASP ERGIC1 CEP295 KAT6B MADD LHFPL6 IFNE KIAA0040 SLC33A2 NELFE ALDH1L2 EDEM2 AOC3 CREB3L2 GNL3L ATOX1 DCP2 SLC25A4 RPL39 MIB1 ERP29 CD109 FABP6 SMLR1 SEC62 CKAP2L PPP1R15A UBE2B UVRAG RPL7L1 GLS STC2 TMEM208 CHORDC1 MRPS34 CYP4V2 KLHDC2 COQ5 ATG16L2 LTB SCNN1A SPCS3 COL5A3 H2AZ1 COL7A1 IGBP1 PYGB P3H3 CD274 HEXA DHX38 CRACR2B PBLD B4GAT1 TREX1 HNRNPM NDUFC2 PMM1 EIF1B IKZF3 LAMTOR4 AIF1 OLR1 ADGRA2 ZNF282 KRT15 CLEC4G PLPP2 NSUN5 C1QTNF7 LNPEP TRAF2 SS18 MICOS13 RNF157 LONP1 NDUFA1 STAT1 P2RY13 NDUFB2 ZEB2 PRF1 MTMR11 FAS TYRO3 NTAN1 USP37 SRSF4 TIMM8A GLUD1 BCL11A ZBTB16 TRUB1 LDHD WBP11 CREB3L4 PLA2G12A TST TCAIM P3H4 MAN2C1 RABGGTB HSPE1 SPATS2L PSMB8 TRIM15 RNASE4 COMTD1 RAB7B BRD7 MRPL17 LCN15 EZH2 STX3 PRR11 RCSD1 PNP ATXN7L3B MPLKIP IMP3 RNF2 MSRB1 MT-ND3 MRPL50 CCDC181 TCF7L2 LSM5 SNX11 PROM1 CXCL9 ABCB1 RASSF7 ATG5 TRAF3IP2 TERF2 TIE1 FHL5 C1orf54 SF3B4 PTPMT1 TPM1 UQCRQ GKAP1 WNT5A ELF1 TMEM87A LSM6 FLNC PSMG3 GINS3 NFAT5 PACRGL SNAPC1 USP7 RELL1 MPG NEDD8 GALNT8 TXNRD3 CUL4B DNTTIP2 FAM167B YWHAG MAPK8 KLHL26 NOS2 EIF3H PLPP6 UBTD2 PTGES MYEF2 RPL13 ERAP1 MAPK9 RWDD3 RLF SDR16C5 DPEP1 GPR174 AGPAT5 COL4A1 COMMD3 ABI3 CR1 RBMS2 MGAT4B NAT9 ASPA RFK ARPC2 COX5B S100A14 PNPO EIF2B5 PANX1 OAF TSLIG3C BCL2L13 PDIA6 AQP3 CPXM2 UBA7 ENDOD1 KANK3 LRRC8B RPS21 CYCS EDN3 ACTC1 SERPINB8 MBD3 GPRIN3 FANCE ARHGEF39 HDC MCAM ACE2 GPX2 FAM131C SKA2 DGKQ ZNF276 CMIP CARF ZNF280D TSPYL1 BICC1 TSPAN13 SCO1 CDKL1 TPM2 PRPH EXOSC2 ETV6 TCP11L1 POLE2 IL1A RPS6KA5 MRPS33 FIZ1 MRM1 STYK1 LMNA UNC50 RAD51D PFDN6 GNLY CIDEC SLC27A1 ESRRA ARPC5L C1orf53 PSMA5 TXNRD1 GDPD3 HSF2BP CCR5 WDR74 PDXK OSGEP ALDH1B1 SFTA2 ANKRD17 KLF10 SMIM8 PCDHGA12 NELFB PGM5 TSEN34 PRRC2A DPT TRADD EPHX2 CD59 ABHD17A RCCD1 UGT2A3 HLTF ATP5ME C1QTNF5 ADD3 APBB3 CXCR3 NFKBID CYRIB BMP1 EMB TMEM204 PTPRH RCAN3 PPHLN1 MRRF TTLL5 CCL25 SCUBE1 SEMA3B LRPAP1 AGR2 COA7 C15orf61 B2M SPI1 SAP130 CD93 F5 TMEM258 LTN1 SOWAHD F2RL1 ULK3 ABHD5 PHOSPHO2 TXNDC12 CDK5RAP3 CD8A KIF15 TIPIN SLC30A10 LETM1 RAD18 IL11RA MSH3 HINT1 LYRM2 DCAF10 HSPD1 SRSF9 CD40LG LMO3 GNA11 ENTPD1 MBD2 FRMD1 NIBAN2 TM4SF5 HMGB2 PAPPA2 ADI1 RFESD REEP5 IREB2 ARK2N RFXANK MYO1E SLC19A3 HIVEP1 PROCR UBE2G2 EMSY USF2 RAB24 SKA3 MYPOP UBR1 DHDH AHCYL2 SPDEF SLC12A9 COX7A2 MAP1LC3B AMZ2 TIMM8B MAGED2 SEMA3G AREG TFEC ST6GALNAC6 PTH1R ZFP1 ATP5MG PARPBP ANGEL2 CHID1 SMIM19 IVD SUSD1 FBXO11 TPPP3 MAPRE2 DIMT1 KCNN4 TRIM44 KCNK5 ZC3H12C ACOT8 SLC37A4 UBE2G1 PPM1F GREM1 TMEM160 SLC2A6 CASC3 IKZF2 ADAMTS13 PYM1 RBP1 THOC6 SLC39A4 STYX TEPSIN ABCF3 ACADSB C1orf50 BCAR3 RGCC RSAD1 AGPAT4 SORD CIB2 IL27RA ABHD3 RTCB AEN ABI1 SFR1 TYW3 ACSF3

Column: Table_9.XLSX-Table_S9-cis_target_genes
Caption: of CPID. A total of 212 lncRNAs, corresponding to 505 target genes were filtered (**Table S9**)  Relationship between dysregulated lncRNAs and mRNAs in cis and trans involved in CPID  Click here for additional data file
Genes (56): CD47 NIN CXCL8 ACTC1 WDR76 LAPTM4A KLF10 GTF2A1 CEP85L H2AZ1 NCK2 AAGAB DGCR2 DCLRE1B TFEC ADPRS DMXL1 PEX11G ROGDI AARS2 PDE4B DCAF10 UBA5 CHN2 TRIM13 HVCN1 DMPK MALT1 GSTO1 C8orf33 DYNLL2 CHD2 NDUFA5 RALGPS2 RCAN3 RSAD2 BACH2 OSGEP ZEB2 B3GALT2 PCMT1 SUPT4H1 MRPS14 RNF19A PPP3CB TRAF3IP2 CPEB4 PPM1F KMT2E GDI1 TECR BICRAL NIPBL ABCB1 PPARA EZH2

Column: Table_1.XLSX-Sheet1-Unnamed_1
Caption: were designed using NCBI database, porcine GAPDH gene was designed as an endogenous control (**Table S1**)  Primers and location of lncRNAs and mRNAs used in qPCR validation  Click here for additional data file
Genes (8): GAPDH FUT2 CXCL8 S100A9 ABCB1 CXCL10 CXCL9 BACH2

Column: Table_6.XLSX-Table_S6-1-mRNA_Gene_Symbol
Caption: found to transcribe close to 2,104 mRNAs, corresponding to 2,672 lncRNA: coding gene pairs (**Table S6-1**)  Target genes prediction of significantly differentially expressed lncRNAs in cis and trans  Click here for additional data file
Genes (1256): CTC1 MEMO1 LINS1 XPO4 HSP90B1 CASP3 IGFALS CCNI2 ATXN7L1 BID HSP90AB1 ARMC7 SP1 CDCP1 CCN1 SNRNP27 WDR75 PDCL2 RFX7 LFNG APOBEC4 MICALL2 AFDN STRBP RANBP3L SFI1 DISP2 EPM2AIP1 GLCE RFX1 PCYT1A RPUSD3 SRI NAGK CYSLTR1 FBXO24 SCO1 TEX2 PDE6A B3GALT1 ZNF518A PEAK1 CDADC1 GLI4 NDUFV1 CD200 ACTR8 DYNLRB1 SERP1 KMO STAT1 HSD17B12 RARG ZFTRAF1 RBL1 TRAP1 ZMYND12 MCM3 MRPL4 GRM2 KCNC3 GRPEL2 NUBP2 BCLAF1 UGDH OSM ANP32B TNF ATOH1 CDKN2B SHOC2 MTR ACSS1 MINPP1 SC5D RHBDL2 ZBED6 CABLES1 ZNF438 SOX3 PCK1 NEIL3 SRSF6 KCTD6 GNG13 TRAPPC2 PLCB3 SP2 DKK3 WDR5 TCIRG1 TRIM35 ZFP37 UPK3A CNOT9 IL12RB1 SLC25A53 PNOC HKDC1 ZNF684 SLC17A5 DDN CREB3L2 DYNC1I1 GPR132 DNAJA3 MYO5C MBLAC2 USP54 UVRAG AGFG2 FBP1 SDCBP2 DOP1B SPRY1 GPRIN3 DBNL AMBRA1 HUWE1 BTK HAGH TNIP1 C2orf42 DMXL1 EIF3I TTLL6 EEIG2 FOXA2 HOXD1 HES6 ZNF175 MPPE1 CNKSR2 WWP1 SNAPC1 LCA5L ADD1 LOXL1 TRAK2 ZNF583 PRR14 ADAP2 TADA3 SLC12A8 FBXO17 TMEM268 CAPN1 PVR RALGPS2 DAB2 BORCS6 RIOK2 RPS6KC1 CD80 SLC22A4 CYCS ERGIC2 SHANK1 CHTF18 ACTB MACIR MAP3K10 ZNF404 FBF1 METTL15 TIGD7 LSG1 CLP1 TRMT112 CKAP2 DNAAF4 IL17B TRIM44 GPD1 SEMA6C ZNF207 FAM162A ERBB2 BCL7C NFKBIL1 VEGFD SNAPC5 NKX2-3 CRHBP DCST2 RGS16 SLC38A11 ABAT USP4 KLHL5 COPS7B RNF7 RBM26 CCNB2 CYB561A3 TRAPPC1 HSPBAP1 CFI RFLNB LMNA ZSWIM6 PRUNE2 ZMYND15 SLC15A3 COL19A1 TEFM PAX8 JPT1 COA7 QTMAN CIBAR1 FAM43A TUT4 RGS8 FBXO30 C1QL1 LTB BCL2L2 RDH14 CDC7 ZNF12 PLAG1 DOHH LRTOMT TMEM74 KIF20B POLDIP3 DNAJC18 DHX34 ZNF300 RNF224 ESRRA BCL10 PFKFB3 APEX1 DMPK SLC25A30 NOP14 MARVELD1 PCBP1 COPS2 SRFBP1 KLHDC4 GNAO1 ATG16L2 SMTN IER2 SLC38A10 CHDH ZNF143 NDUFA5 POT1 P2RX6 DCAF1 PDC UBXN8 ISCA1 FAM174C GPATCH2L PRKAB2 CPSF7 WDR76 GRAMD1A INPP5J SHC1 MICU1 CHD2 SMNDC1 HS2ST1 DEGS2 GJA9 SERBP1 MTERF2 ACCS TXNRD3 MCTS1 LIG4 UBAC2 ZNF366 ANTXR2 GNL3 JPH3 ALKBH7 ANKRD10 TRIM8 KCNT2 FKBP2 TRIP11 HERC3 CMKLR2 PSPN DZIP1 MCOLN3 HPSE VEGFC GALNTL5 AMOTL1 SLC35F5 KCNJ2 CTSH PCYT1B MR1 SMAD1 WDR26 GNRHR GGPS1 TAF7 SULT2B1 IL2RA IHO1 CLCN2 RWDD4 PEG3 SLC25A28 XTBD1 ANKRD34B NUDT14 C4BPB GPR161 NOB1 PRDX1 MSS51 RGR EXOG ACOT4 GNA13 NEK3 PDP2 EMC10 CTNNB1 ADCK5 C1orf210 CLEC1B PTGDR RASGEF1B ARAP1 ARGFX DZIP1L TNFAIP8 CCDC186 TEPSIN CAPN12 CREBZF VPS26C MLEC ZNF648 ZNF263 HES1 SYF2 SAP30L SLC41A2 RPL4 GTF2E2 SRPK1 MORF4L1 SRP9 MIEF1 ZDHHC5 PARP2 SLC16A7 DUSP7 CDCA4 AVIL SAR1B BLCAP NXT1 TMED1 CSNK1A1 MGME1 SLAMF7 SMARCD2 FKRP CKAP2L PFKFB2 SIPA1L1 MXD1 GALNT7 STARD4 CDC37L1 GP1BA MED31 RPS9 SLC13A5 PTCD2 GBP6 SUV39H1 DENND6A CBX3 CIMIP2A BGLAP PPP5C NABP1 SPNS3 PIGA SPCS1 ADAT1 GARIN5A CHMP4B HSPA4L SEC61G ID2 SLC35B2 ENTPD8 AZU1 TMEM263 CDC42SE2 FAM151B CACNA2D1 FBXO40 NECTIN1 DPY19L1 SRSF1 PLS1 ANXA6 NUDT6 MOS NDUFAB1 SLC28A2 RCHY1 HNF4A SLC6A19 PLD3 RC3H1 DNAJC15 MMP7 OASL TESC LTA GJC1 TSEN15 TAPBPL CCL19 CTDSPL SPACA6 SSU72 SPRYD7 NME6 COPS5 CDC20 IL11RA RPS19BP1 ADM MYH3 ATG2A TMEM98 NCEH1 SLC38A3 SCAF4 KPNA1 SLC47A1 CEP85L PRKRIP1 KRABD2 PTCH1 PDIA6 ATP6V0E1 NCOA7 HOXB6 STX10 NFE2L3 GPR155 PRDX5 RMND1 SLC8B1 TMEM216 SLC25A39 NIPAL3 HIGD1B PHF2 DNASE1 RARRES2 ATF4 LANCL2 CHM TP53INP1 LRRC52 CIB1 SLC29A3 GPATCH11 IFT27 COX6A2 PDE10A ICA1L PMEPA1 FAM120A STING1 CYB5D2 C3 ZBTB44 PPP1R3E RHBDF1 DERL3 SPRY2 ZNF536 MXD4 BCL2L15 RSAD2 PDIA4 FLRT2 ZDHHC18 CFLAR TACC1 PLA1A ZNF382 TOR1A ARMCX2 PTBP1 EEF2K LRRN4 DNMT3A SHROOM2 SSH3 SGK2 TNFRSF17 TECTB RWDD1 SLC13A4 DOCK5 CTSC DDX39B BATF2 SMIM19 TMEM167B NOPCHAP1 CYB5B PLOD3 CCDC57 DPPA5 TMEM126A CCND3 LST1 GPR180 SERPINE2 BCAS3 RHAG TMED5 RESF1 SLC51B HARBI1 AURKB ARID4A GTF2F1 SPAG7 DDAH1 TMEM109 CXCL16 KATNAL1 USP9X TMEM107 ADAM33 TRAF2 FADS2 KCNA3 DSTYK FH GTF2IRD1 POU2AF3 ANKFY1 NEXN ZNF629 NOXA1 IPO4 JADE2 MYL9 CLEC12A DCP2 PPARGC1B PARVB GAP43 VEGFB ZMYND11 EPHX1 AFF2 WDR5B SLC22A5 PIK3AP1 PDHB DNTTIP2 SLC25A24 MYZAP PSMA3 CHML LRRC75A FAR1 CRB2 KLF3 ADGRF4 NAA16 SYN2 INPP5B RNF222 SPIRE2 RAD51D SLC1A5 EMC9 CCDC102A AMD1 SNAPC3 GABPB2 HMOX2 LARP7 ZNF606 RUNDC3A UBB ACOX1 KLHL24 ZNF23 CXCL8 CLDN15 RREB1 PSTK LHFPL5 CD109 CNTROB PPP2CB SLC35B4 SLC1A1 FOXK1 NNAT MCM3AP ANXA2R PLEKHA6 KIFC3 SLC46A3 RAD1 ALS2CL FCGR1A CYSRT1 PCDHGA1 ITPRIP MPHOSPH9 MGMT MVK RHOF BCAR3 CDK2 RPS12 TRAK1 ST3GAL2 UPK3B MPP2 ZNF689 SLC18B1 GPR33 FAM161A RPL18 ANKRD65 C11orf58 ACER1 RMDN1 INPPL1 EIF2A ANKRD35 WASF2 ARPC4 GDI1 CD36 HMGB2 ATP6V1G2 SIT1 CDKN2AIP THAP5 ETF1 KIF18B CELF4 ARMC6 ASB7 SEC23B CEP43 IL17D IL12RB2 NUF2 PCGF3 RPS5 RPF1 SNCAIP STX7 NOP58 SNX19 STOML3 ARPC5 KIF5B PPP1R14D ALKBH3 PNP FAM107A MTM1 DCAF10 S1PR2 IFT52 TP53RK DAD1 ATP5MC3 NAIF1 CIZ1 NOD1 GHSR COMMD10 PCNX1 DAB2IP TBC1D16 ZNF81 ENO3 TMEM174 IMPA2 SMIM15 ADAM22 DRAM1 CIAO2B TM9SF3 PECAM1 SLC22A7 CCDC14 CEACAM19 LEO1 TANK TAB2 NCBP1 SLC68A1 PCOLCE CCDC124 CASQ1 PLEKHA7 PITX2 SERTAD2 PAN3 NOL9 HHIPL2 CCNB1IP1 PRPF38B CDIP1 SUPT4H1 NLRC3 GH1 CYB561 ST14 TTC23 TGFBRAP1 HSPA9 C1GALT1C1 PGM2L1 SPAM1 FLYWCH2 PDK3 MRPS2 WDR20 ZNF213 PIERCE1 GTSF1L AAGAB KANSL2 SLAMF9 PIGQ CCDC6 EXOSC7 CHST15 RNF6 PIF1 G3BP1 CD3E IFT56 BBLN FAM111B ZBTB18 NHEJ1 FNBP1L IL10 WDR35 FITM1 CSK PSEN2 ZNF503 NIN GLYR1 PABPN1 MYBL2 AP5M1 ZNF696 AGK RAB3GAP2 ACTR5 EIF2S3 MAP3K2 UBTF HYPK MCAT YAE1 SMARCB1 SLC35A1 SYT2 PCMT1 TUBB4B SULT1B1 ERMAP MIEN1 ODR4 SLC6A4 C5AR2 ZFP62 CRY1 SMIM24 ADGRG5 TTC32 IL17RB SNX9 CDKN2C VWA1 HELLS KIF1B PEA15 HOXB7 TMEM125 GLT8D1 RSRP1 SLC19A3 CEP85 ATP5F1B RPS20 IFT22 HNRNPU ZNF792 SPTSSA EOGT PLPP2 MOSPD3 ZNF146 ELOVL1 TMEM176B OSGEP MED6 ZNF45 HOXD3 KMT2E TUT7 SYNE3 IGF2BP2 C19orf25 FZD5 CRYBA4 UBXN2A PCF11 PYGO2 PHACTR1 MICU2 BNIP5 FOXO1 FIS1 ABHD15 EME2 GPR3 DDX39A CDH16 PRKAG1 SETDB2 RNF19A CD3D CCDC107 DUSP6 CHRAC1 IDH1 ELAVL1 ARL1 NPRL3 PAIP2B RASL12 ELF1 OFD1 USP36 RTN4R PAQR6 NRP1 MRPL44 FOXH1 ZNF19 CD3G CHST1 SLC9D1 RNF2 EIPR1 MMP8 DUSP1 ARMC12 ADSL CALCOCO2 CD55 AATF BAIAP2 KHDRBS2 C5orf24 RPN1 TFDP1 USP37 MYOM1 TBCC ZNF7 CFAP276 MAPKAPK5 CD47 ZNF706 LCP2 P4HA1 CRIP3 NIPSNAP1 SACK1E ZNF674 RBM4B CTDSP2 BRPF1 DENND11 CYB5R3 ADAMTS1 SPACA4 FMR1NB ZNF318 VAMP4 PSME2 TMF1 AHCTF1 TMEM131 ESS2 STARD10 ZBTB33 RPL7L1 IHH FAM228A BET1 ZP3 DERL1 SLC5A8 JMJD6 SPEF1 OGG1 SCRN1 PXK ZNF596 MOGAT2 SYNM HIF1A NWD2 RNF208 NT5C NUCB2 PPP1R3D LRRC74B AMDHD2 CAST LZTS2 PFN1 ING2 IRF2BPL HOOK1 PARP14 ASF1B ITGA11 ZCCHC9 MON1B ZNF334 PLA2G6 DLGAP4 TSPAN7 HOXA4 GNB5 ATR GINS2 MCMDC2 SLC35E3 CREG1 KDM6B PPP3CB SMARCD1 LRRC73 UBA6 GALNT2 HSF5 PIP4P1 DHX30 TAOK1 DNM2 CCDC47 CPEB4 UBA5 LRRFIP2 REC8 BCAR1 SORBS3 BTBD10 SLC12A1 CA4 LMAN1 POLM ADH5 IRF1 SLC25A13 HOXB5 BCL2L13 DNAJB9 PLPP6 PLAGL1 FOXRED1 BRIX1 MMP20 MMP27 SYP ANKRD50 MPG FCRL1 ASB1 GUSB ROGDI TMEM50A RAB30 RPP40 SPACA5 C19orf18 USF3 GNB1L B4GALNT2 KSR1 WRNIP1 CLEC2D ADH4 GRB7 CAMK1 MRPS31 LRCH4 FBXW8 GPR22 PNN FSD2 EIF4G2 DCUN1D4 DUSP28 ZRANB2 ZWINT FAR2 TXLNB RBM12B TMEM161B TFR2 ERLIN1 JOSD2 ANKS1A TBL2 RBM15B RNF167 RNF185 PNPO TMEM154 MANF AFAP1L1 COQ2 GFPT1 CLMB TOR1B CTXN3 TRMU ENOPH1 HECTD1 BCL6B GNAI2 ACCSL R3HDML LCN2 ZNF132 FAM217B CRLS1 METAP2 RNF32 GNRH1 PUSL1 WDFY3 IQUB ARL2 DMTF1 ARHGEF37 TRIM25 MORC3 STOM NAMPT ZNF582 MAN2A1 INTS11 ZFHX3 MRPL20 C4orf33 MAP2K6 TMEM278 ST3GAL1 PLK4 IL1R1 SLC25A11 COG6 PPP1R14B TLCD3A ZZZ3 ANKMY1 TIMP3 HHIP FOXP1 SLC29A1 GPR183 IGSF5 BCL9 INTS10 CEBPD TUBA1C KCNAB3 RPL26 CDCA7 DCAF11 RNF38 GARIN4 SOD1 RAB14 ETV7 APOOL CIDEC DGKE PPM1F PRICKLE2 BTG1 ASRGL1 HNRNPLL GTF2B CLGN CCNYL1 RAB9A C19orf38 MIER2 ANKRD42 PSME1 CEBPA RNF145 ELMOD2 ADRA2A IL1A HNF1B SLC75A1 C1orf53 ZNF71 TXNRD2 SMAD2 CDT1 MALT1 KHDRBS1 PRICKLE3 CCNJ TGFB3 HOXA5 STYX ATP5F1D NR4A2 NUB1 CYP1A2 ANAPC15 GSTZ1 HOMEZ CD27 SCN8A CCL27 FANCA ABCB1 ZNF383 CHD3 EZR POGK GRAP2 RNF20 SYT3 PTK2B MMAA TPPP SLC6A7 UBN2 BTF3 XPA NFYB ZBP1 PRKG2 KCNIP3 TRIM68 GNPNAT1 RPL8 ADD3 PEX11B TMEM138 POLR2M GET1 TRIM17 PRR15L SUZ12 ALDH1L2 MTDH PIR TMEM70 FHL2 RUFY1 SCAF8 GRIN3A ARHGEF40 SETD1B SOCS4 SFN TENT5C BCOR IQCF6 LRP11 RNF4 SENP2 B4GALT1 TLCD3B IL17REL NANP PIGL SCN5A GLA HAVCR2 CLK4 NPHP1 NADK2 CATSPERQ H2AZ1 PGAM2 IRF9 ASPDH PARVG PPEF2 MTFMT BCL7B RBBP9 DUSP23 COMTD1 NEK4 CETN3 TBX2 MRPL9 NUCKS1 KIF3C PUM2 NAPSA WLS ZBTB32 ZNF697 VIL1 CCDC9 PSMA5 CFAP20 RAB33B NMRAL1 CEP135 ZNF280B NXNL1 TIRAP SLC35G2 TMEM253 FUBP1
